Paper: PMC5363585
Gene lists read by software from the paper's tables and supplementary files (Rummagene). Names were converted to human gene symbols, whatever the organism studied; row order is not kept.

Column: oncotarget-07-77257-s007.docx-0-IPA_target_ID
Caption: predicted or experimentally validated targets of the miRNAs differentially expressed reported in Figure 4. **Supplementary Table S6**
Genes (71): ADAMTS1, ADAMTS9, AIF1L, AQP1, BCL6, BMP2, CCL8, CDH11, CEBPD, CEMIP, CSRP2, CXCL10, CXCL8, DNAJB1, ELMOD1, ERRFI1, ESM1, FAM107A, GABBR2, GGA2, GPR37, HES2, HMOX1, HSPA1A, HSPA4L, HSPA6, IFIT2, IL33R, IL6, IRF1, IRF6, KCNAB1, KRT19, MMP1, MYC, NAMPT, NAP1L5, NCEH1, NCOA7, NEDD4L, NRCAM, PLPP3, PMAIP1, PTGER4, PTGS2, PTPN13, RASD1, RGS2, RHOU, RNF217, SASS6, SELE, SEMA3F, SEMA3G, SH3BP4, SHISA2, SLC4A7, SLC7A11, SNCG, SOCS1, SOCS3, SPP1, SPRED1, STC1, STC2, TBC1D2, TENT5A, TGFB3, TMEM163, TRIB1, ZFP36

Column: oncotarget-07-77257-s007.docx-0-Gene_Symbol
Caption: predicted or experimentally validated targets of the miRNAs differentially expressed reported in Figure 4. **Supplementary Table S6**
Genes (70): ADAMTS1, ADAMTS9, AIF1L, AQP1, BCL6, BMP2, CCL8, CDH11, CEBPD, CEMIP, CSRP2, CXCL10, CXCL8, DNAJB1, ELMOD1, ERRFI1, ESM1, FAM107A, GABBR2, GGA2, GPR37, HES2, HMOX1, HSPA4L, HSPA6, IFIT2, IL33R, IL6, IRF1, IRF6, KCNAB1, KRT19, MMP1, MYC, NAMPT, NAP1L5, NCEH1, NCOA7, NEDD4L, NRCAM, PLPP3, PMAIP1, PTGER4, PTGS2, PTPN13, RASD1, RGS2, RHOU, RNF217, SASS6, SELE, SEMA3F, SEMA3G, SH3BP4, SHISA2, SLC4A7, SLC7A11, SNCG, SOCS1, SOCS3, SPP1, SPRED1, STC1, STC2, TBC1D2, TENT5A, TGFB3, TMEM163, TRIB1, ZFP36

Column: oncotarget-07-77257-s002.docx-0-Target_ID
Caption: identified (Figure 2A; the complete list of 216 differentially modulated transcripts is reported in **Supplementary Table S1**)
Genes (188): ACKR1, ACKR3, ACSS1, ACTG2, ADAMTS1, ADAMTS9, ADIRF, AIDA, AIF1L, ANGPTL4, ANKRD1, ANLN, ANTXR1, AQP1, ARL6IP1, ASPM, AURKA, AURKB, BATF3, BCL6, BMP2, BMP4, C2CD4B, CCNA2, CCNB2, CD34, CDC20, CDCA5, CDH11, CDKN3, CEBPB, CEBPD, CEMIP, CEP55, CH25H, CHRNA1, CHRNB3, CIRBP, CITED2, CLIP3, CRACR2B, CRYAB, CSRP2, CTSF, CXCL1, CXCL10, CXCL2, CXCR4, CYTL1, DEPP1, DLGAP5, DNAJB1, DOCK10, ELMOD1, EPSTI1, ERRFI1, ESM1, FABP4, FAM107A, FBXO32, FCGR3B, FNBP1, GABBR2, GADD45G, GAS6, GBP1, GBP4, GET3, GGA2, GJA4, GNG7, GPC1, GPR37, GSDMC, H2BC12, H4C3, HERC5, HES2, HMOX1, HSPA1A, HSPA1B, HSPA2, HSPA4L, HSPA6, HTR2B, IFIT2, IFIT3, IL33R, IL6, IRF1, IRF6, ITGA10, KCNAB1, KHDRBS3, KIF20A, KRT19, LMCD1, LPXN, LRATD2, MALL, MARCHF4, MARF1, MEF2C, MFGE8, MMP1, MT1A, MTMR10, MYC, MYCN, NAMPT, NAP1L5, NCAPD2, NCAPG, NCEH1, NCOA7, NEDD4L, NFIL3, NFKBIZ, NOTCH4, NRCAM, NTN4, NUSAP1, OLFML2A, PALD1, PARPBP, PDGFB, PGF, PHGDH, PLAAT4, PLAC9, PLAUR, PLLP, PLPP3, PMAIP1, PRC1, PTGER4, PTGS2, PTPN13, RASD1, RGS2, RHOB, RHOU, RNF217, RPL29, SASS6, SELE, SELL, SEMA3F, SEMA3G, SERPINB1, SERTAD4, SH3BP4, SHISA2, SLC25A28, SLC27A1, SLC30A3, SLC4A7, SLC7A11, SNCAIP, SNCG, SOCS1, SOCS3, SPC24, SPOCD1, SPP1, SPRED1, STC1, STC2, STX11, TAP1, TBC1D2, TCIM, TENT5A, TGFB3, TK1, TM4SF18, TMEM158, TMEM163, TMEM204, TMEM9, TNFRSF6B, TOP2A, TPX2, TRIB1, UACA, UBASH3B, UBE2C, ZFP36

Column: oncotarget-07-77257-s002.docx-0-Symbol
Caption: identified (Figure 2A; the complete list of 216 differentially modulated transcripts is reported in **Supplementary Table S1**)
Genes (186): ACKR1, ACKR3, ACSS1, ACTG2, ADAMTS1, ADAMTS9, AIDA, AIF1L, ANGPTL4, ANKRD1, ANLN, ANTXR1, AQP1, ARL6IP1, ASPM, AURKA, AURKB, BATF3, BCL6, BMP2, BMP4, C2CD4B, CCL8, CCNA2, CCNB2, CD34, CDC20, CDCA5, CDH11, CDKN3, CEBPB, CEBPD, CEMIP, CEP55, CH25H, CHRNA1, CHRNB3, CIRBP, CITED2, CLIP3, CRACR2B, CRYAB, CSRP2, CTSF, CXCL1, CXCL10, CXCL2, CXCL8, CXCR4, CYTL1, DLGAP5, DNAJB1, DOCK10, ELMOD1, EPSTI1, ERRFI1, ESM1, FABP4, FAM107A, FBXO32, FCGR3B, FNBP1, GABBR2, GADD45G, GAS6, GBP1, GBP4, GET3, GGA2, GJA4, GNG7, GPC1, GPR37, GSDMC, H2BC12, H4C3, HERC5, HES2, HMOX1, HSPA1A, HSPA1B, HSPA2, HSPA4L, HSPA6, HTR2B, IFIT2, IFIT3, IL33R, IL6, IRF1, IRF6, ITGA10, KCNAB1, KHDRBS3, KIF20A, KRT19, LMCD1, LPXN, LRATD2, MALL, MARCHF4, MARF1, MEF2C, MFGE8, MMP1, MT1A, MTMR10, MYC, MYCN, NAMPT, NAP1L5, NCAPD2, NCAPG, NCEH1, NCOA7, NEDD4L, NFIL3, NFKBIZ, NOTCH4, NRCAM, NTN4, NUSAP1, OLFML2A, PALD1, PDGFB, PGF, PHGDH, PLAAT4, PLAC9, PLAUR, PLLP, PLPP3, PMAIP1, PRC1, PTGER4, PTGS2, PTPN13, RASD1, RGS2, RHOB, RHOU, RNF217, RPL29, SASS6, SELE, SELL, SEMA3F, SEMA3G, SERPINB1, SERTAD4, SH3BP4, SHISA2, SLC25A28, SLC27A1, SLC30A3, SLC4A7, SLC7A11, SNCAIP, SNCG, SOCS1, SOCS3, SPC24, SPOCD1, SPP1, SPRED1, STC1, STC2, STX11, TAP1, TBC1D2, TENT5A, TGFB3, TK1, TM4SF18, TMEM158, TMEM163, TMEM204, TMEM9, TNFRSF6B, TOP2A, TPX2, TRIB1, UACA, UBASH3B, UBE2C, ZFP36

Column: oncotarget-07-77257-s003.docx-0-Target_ID
Caption: in Figure 2B (the complete list of 107 differentially modulated transcripts is reported in **Supplementary Table S2**)
Genes (91): ACTA2, ACTG2, ASPHD2, BASP1, CCL3, CCL3L1, CCL3L3, CEBPD, CHRNB3, CXCL10, CXCL9, DACT3, EGR2, EPSTI1, FST, GABARAPL1, GBP1, GBP2, GBP4, GCLM, H2BC12, H4C3, HELZ2, HERC5, HMOX1, HSPA1A, HSPA1B, HSPA6, ICAM1, IDO1, IFI27, IFI35, IFI44, IFI44L, IFIH1, IFIT1, IFIT2, IFIT3, IFITM1, IFITM2, IFITM3, IL1B, INO80B, IRF1, IRF9, ISG15, ITK, LAP3, LYPLA2, MAF, MAFB, MLKL, MX1, MX2, NCOA7, NEXN, NPTX2, NT5C3A, OAS1, OAS2, OASL, PARP12, PARP14, PI15, PLAAT4, PLSCR4, PMAIP1, RASGRP3, RDH5, RIMS4, RSAD2, SAMD9, SAMD9L, SASS6, SERPINH1, SOCS1, SOCS3, SP110, SPRR2D, SPRR2F, STING1, TAP1, TNFSF10, TNFSF13B, TXNIP, UQCC2, USP18, XAF1, XIRP1, ZFP36, ZNF432

Column: oncotarget-07-77257-s003.docx-0-Symbol
Caption: in Figure 2B (the complete list of 107 differentially modulated transcripts is reported in **Supplementary Table S2**)
Genes (90): ACTA2, ACTG2, ASPHD2, BASP1, CCL3, CCL3L1, CCL3L3, CEBPD, CHRNB3, CXCL10, CXCL9, DACT3, EGR2, EPSTI1, FST, GABARAPL1, GBP1, GBP2, GBP4, GCLM, H2BC12, H4C3, HELZ2, HERC5, HMOX1, HSPA1A, HSPA1B, HSPA6, ICAM1, IDO1, IFI27, IFI35, IFI44, IFI44L, IFIH1, IFIT1, IFIT2, IFIT3, IFITM1, IFITM2, IFITM3, IL1B, INO80B, IRF1, IRF9, ISG15, ITK, LAP3, LYPLA2, MAF, MAFB, MLKL, MX1, MX2, NCOA7, NEXN, NPTX2, NT5C3A, OAS1, OAS2, OASL, PARP12, PARP14, PI15, PLAAT4, PLSCR4, PMAIP1, RASGRP3, RDH5, RIMS4, RSAD2, SAMD9, SAMD9L, SASS6, SERPINH1, SOCS1, SOCS3, SP110, SPRR2D, SPRR2F, STING1, TAP1, TNFSF10, TNFSF13B, TXNIP, USP18, XAF1, XIRP1, ZFP36, ZNF432
